Paper: PMC5732261
Source: Rummagene, which extracts columns of genes from supplementary tables. Genes are given as human symbols even where the study used another organism, and not in the table's order.

Column: fimmu-08-01758.nxml--Type
Caption: non-coding RNAs ~22 nucleotides in length that control gene expression by binding to the **3**  List of microRNA (miRNA) regulating Janus kinase/signal transducer and activator of transcription signaling (JAK/STAT) pathway with confirmed targetsInterferons receptorsJAK1JAK2STAT1STAT2STAT3STAT4STAT5bSOCS2SOCS3
Genes (5): STAT2, STAT6, STAT3, STAT4, STAT1

Column: fimmu-08-01758.nxml--Targets
Genes (8): SOCS2, SOCS3, STAT3, STAT1, JAK2, JAK1, STAT2, STAT4
